Paper: PMC10981664
Gene lists read by software from the paper's tables and supplementary files (Rummagene). Names were converted to human gene symbols, whatever the organism studied; row order is not kept.

Column: 41598_2024_57910_MOESM6_ESM.xlsx-Sheet1-Unnamed_1
Genes (5): CD274, LGALS9, NECTIN3, PDCD1LG2, VSIR

Column: 41598_2024_57910_MOESM6_ESM.xlsx-Sheet1-Unnamed_2
Genes (11): CD40, CD58, CD70, ICOSLG, SLAMF1, TNFSF14, TNFSF15, TNFSF18, TNFSF4, TNFSF8, TNFSF9

Column: 41598_2024_57910_MOESM6_ESM.xlsx-Sheet1-Unnamed_3
Genes (10): BACH2, BANK1, BLK, BTLA, CD79A, CD79B, FCRL1, FCRL3, HVCN1, RALGPS2

Column: 41598_2024_57910_MOESM6_ESM.xlsx-Sheet1-Unnamed_4
Genes (259): BMP1, BMP10, BMP15, BMP2, BMP2K, BMP3, BMP4, BMP5, BMP6, BMP7, BMP8A, BMP8B, BMPER, BMPR1A, BMPR1B, BMPR2, CCL1, CCL11, CCL13, CCL14, CCL15, CCL16, CCL17, CCL18, CCL19, CCL2, CCL20, CCL21, CCL22, CCL23, CCL24, CCL25, CCL26, CCL27, CCL28, CCL3, CCL3L1, CCL3L3, CCL4, CCL4L1, CCL5, CCL7, CCL8, CCR1, CCR10, CCR2, CCR3, CCR4, CCR5, CCR6, CCR7, CCR8, CCR9, CCRL2, CSF1, CSF1R, CSF2, CSF2RA, CSF2RB, CSF3, CSF3R, CX3CL1, CX3CR1, CXCL1, CXCL10, CXCL11, CXCL12, CXCL13, CXCL14, CXCL16, CXCL17, CXCL2, CXCL3, CXCL5, CXCL6, CXCL8, CXCL9, CXCR1, CXCR2, CXCR3, CXCR4, CXCR5, CXCR6, EPO, EPOR, HACL2, IFNA1, IFNA10, IFNA13, IFNA14, IFNA16, IFNA17, IFNA2, IFNA21, IFNA4, IFNA5, IFNA6, IFNA7, IFNA8, IFNAR1, IFNAR2, IFNB1, IFNE, IFNG, IFNGR1, IFNGR2, IFNK, IFNL1, IFNL2, IFNL3, IFNLR1, IFNW1, IL10, IL10RA, IL10RB, IL11, IL11RA, IL12A, IL12B, IL12RB1, IL12RB2, IL13, IL13RA1, IL13RA2, IL15, IL15RA, IL16, IL17A, IL17B, IL17C, IL17D, IL17F, IL17RA, IL17RB, IL17RC, IL17RD, IL17RE, IL17REL, IL18, IL18BP, IL18R1, IL18RAP, IL19, IL1A, IL1B, IL1R1, IL1R2, IL1RAP, IL1RAPL1, IL1RAPL2, IL1RN, IL2, IL20, IL20RA, IL20RB, IL21, IL21R, IL22, IL22RA1, IL22RA2, IL23A, IL23R, IL24, IL25, IL26, IL27, IL27RA, IL2RA, IL2RB, IL2RG, IL3, IL31, IL31RA, IL32, IL33, IL33R, IL34, IL36A, IL36B, IL36G, IL36R, IL36RN, IL37, IL38, IL3RA, IL4, IL4I1, IL4R, IL5, IL5RA, IL6, IL6R, IL6ST, IL7, IL7R, IL9, IL9R, ILDR1, ILDR2, ILF2, ILF3, ILK, ILKAP, NOCT, TGFA, TGFB1, TGFB1I1, TGFB2, TGFB3, TGFBI, TGFBR1, TGFBR2, TGFBR3, TGFBRAP1, TIPE1, TIPE2, TIPE3, TNF, TNFAIP1, TNFAIP2, TNFAIP3, TNFAIP6, TNFAIP8, TNFRSF10A, TNFRSF10B, TNFRSF10C, TNFRSF10D, TNFRSF11A, TNFRSF11B, TNFRSF12A, TNFRSF13B, TNFRSF13C, TNFRSF14, TNFRSF17, TNFRSF18, TNFRSF19, TNFRSF1A, TNFRSF1B, TNFRSF21, TNFRSF25, TNFRSF4, TNFRSF6B, TNFRSF8, TNFRSF9, TNFSF10, TNFSF11, TNFSF12, TNFSF12-TNFSF13, TNFSF13, TNFSF13B, TNFSF14, TNFSF15, TNFSF18, TNFSF4, TNFSF8, TNFSF9, TPO, XCL1, XCL2

Column: 41598_2024_57910_MOESM6_ESM.xlsx-Sheet1-Unnamed_6
Genes (47): ADORA2A, BTLA, BTNL2, CD160, CD200, CD200R1, CD244, CD27, CD274, CD276, CD28, CD40, CD40LG, CD44, CD48, CD70, CD80, CD86, CTLA4, HAVCR2, HHLA2, ICOS, ICOSLG, IDO1, IDO2, KIR3DL1, LAG3, LAIR1, LGALS9, NRP1, PDCD1, PDCD1LG2, TIGIT, TMIGD2, TNFRSF14, TNFRSF18, TNFRSF25, TNFRSF4, TNFRSF8, TNFRSF9, TNFSF14, TNFSF15, TNFSF18, TNFSF4, TNFSF9, VSIR, VTCN1

Column: 41598_2024_57910_MOESM6_ESM.xlsx-Sheet1-Unnamed_9
Genes (20): HFE, HLA-A, HLA-B, HLA-C, HLA-DMA, HLA-DMB, HLA-DOA, HLA-DOB, HLA-DPA1, HLA-DPB1, HLA-DQA1, HLA-DQA2, HLA-DQB1, HLA-DQB2, HLA-DRA, HLA-DRB1, HLA-DRB5, HLA-E, HLA-F, HLA-G

Column: 41598_2024_57910_MOESM6_ESM.xlsx-Sheet1-Unnamed_11
Genes (15): CCL5, CD19, CD8B, CXCL10, CXCL13, CXCL9, GNLY, GZMB, IFNG, IL12A, IL12B, IRF1, PRF1, STAT1, TBX21

Column: 41598_2024_57910_MOESM6_ESM.xlsx-Sheet1-Unnamed_12
Genes (9): CD68, CLEC5A, CYBB, FUCA1, GPNMB, HS3ST2, LGMN, MMP9, TM4SF19

Column: 41598_2024_57910_MOESM6_ESM.xlsx-Sheet1-Unnamed_15
Genes (9): EVI2B, HSD17B11, KDM6B, MEGF9, MNDA, NLRP12, PADI4, SELL, TRANK1

Column: 41598_2024_57910_MOESM6_ESM.xlsx-Sheet1-Unnamed_17
Genes (40): AIM2, ANXA1, BLNK, BST2, CCND1, CD14, CD276, CD44, CXCL10, CXCL9, HMOX1, ICAM1, IFIT1, IFIT2, IFIT3, IFITM3, IL1RN, IL33, ISG15, ITGA2, LGMN, MMP7, MX1, MX2, NOX1, OAS1, OAS2, OAS3, PLA2G2A, PLA2G2D, PLAT, PLAUR, PPARG, PTGES, REL, RETNLB, SCARB1, TIRAP, TLR2, TNFRSF12A

Column: 41598_2024_57910_MOESM6_ESM.xlsx-Sheet1-Unnamed_18
Genes (10): CLEC4C, CXCR3, GZMB, IL3RA, IRF7, IRF8, LILRA4, PHEX, PLD4, PTCRA

Column: 41598_2024_57910_MOESM6_ESM.xlsx-Sheet1-Unnamed_19
Genes (10): BTLA, CD160, CD244, CD274, CTLA4, HAVCR2, LAG3, LAIR1, TIGIT, VSIR

Column: 41598_2024_57910_MOESM6_ESM.xlsx-Sheet1-Unnamed_20
Genes (13): CD2, CD226, CD27, CD28, CD40LG, ICOS, SLAMF1, TNFRSF18, TNFRSF25, TNFRSF4, TNFRSF8, TNFRSF9, TNFSF14

Column: 41598_2024_57910_MOESM6_ESM.xlsx-Sheet1-Unnamed_23
Genes (8): CD38, CSF2, CTLA4, IFNG, IL12RB2, LTA, STAT4, TBX21

Column: 41598_2024_57910_MOESM6_ESM.xlsx-Sheet1-Unnamed_24
Genes (6): CXCR6, GATA3, IL26, LAIR2, PMCH, SMAD2

Column: 41598_2024_57910_MOESM6_ESM.xlsx-Sheet1-Unnamed_25
Genes (119): ACAP1, ARHGAP15, ARHGAP25, ARHGAP30, ARHGAP9, CCL5, CCR2, CCR7, CD2, CD247, CD27, CD28, CD38, CD3D, CD3E, CD3G, CD40, CD48, CD52, CD53, CD6, CD79A, CD86, CD8A, CFH, CFHR1, CLEC2D, CORO1A, CSF2RB, CST7, CYBB, DOCK11, DOCK2, DOK2, EVI2B, F5, FCRL3, FCRL5, FYB1, GIMAP4, GIMAP5, GIMAP6, GIMAP7, GLYR1, GPR171, GPR18, GPSM3, GZMK, HCLS1, HCST, ICOS, IFFO1, IKZF1, IL10RA, IL16, IL2RB, IL2RG, IL7R, INPP5D, IRF4, ITGA4, ITK, ITM2C, KLHL6, KLRD1, KLRK1, LAT, LAX1, LCK, LCP2, LILRB1, LPXN, LY9, MAL, MFNG, MPEG1, MS4A1, MS4A6A, MZB1, NCF4, NCKAP1L, NLRC3, P2RY8, PAG1, PARVG, PAX5, PIK3CD, PLAC8, PLEK, PRKCB, PRKCQ, PTPRC, PTPRCAP, PVRIG, RIPOR2, SASH3, SELL, SELPLG, SH2D1A, SIRPG, SIT1, SLAMF1, SLAMF6, SPNS1, STAT4, STK10, TARP, TBC1D10C, TBX21, TCL1A, THEMIS2, TIGIT, TLR1, TNFRSF4, TRAF3IP3, TRAT1, VAMP5, XCL1, XCL2

Column: 41598_2024_57910_MOESM6_ESM.xlsx-Sheet1-Unnamed_26
Genes (70): ACP5, ACSL4, ADAT2, ADPRH, AHCYL1, ANKRD10, BATF, BCL2L1, CADM1, CASP1, CCR8, CD177, CD274, CHRNA6, CHST2, CHST7, CSF1, CSF2RB, CTLA4, CTSC, ENTPD1, ERI1, ETV7, FKBP1A, GCNT1, GRSF1, HS3ST3B1, HSDL2, HTATIP2, ICOS, IKZF2, IL12RB2, IL1R1, IL1R2, IL21R, JAK1, KSR1, LAPTM4B, LAX1, LAYN, LEPROT, LIMA1, LTA, LY75, MAGEH1, NAB1, NDFIP2, NETO2, NFAT5, NFE2L3, NPTN, PTPRJ, RNF145, RRAGB, SLC35F2, SOCS2, SSH1, SSTR3, TFRC, THADA, TIGIT, TMEM184C, TMPRSS6, TMT1A, TNFRSF18, TNFRSF4, TRAF3, VDR, ZBTB38, ZNF282

Column: 41598_2024_57910_MOESM6_ESM.xlsx-Sheet1-Unnamed_27
Genes (10): DDX4, IFIT1, IFIT2, IFIT3, IRF7, ISG20, MX1, MX2, RSAD2, TNFSF10

Column: 41598_2024_57910_MOESM7_ESM.xlsx-Sheet1-Table_2_Gene_sets_for_stemness_score_mesenchymal_EMT_score_tumorigenic_cytokines_score_and_angiogenic_activity_score
Genes (9): CD44, DLL3, NANOG, NES, NOTCH1, OLIG2, PROM1, SOX2, SOX9

Column: 41598_2024_57910_MOESM7_ESM.xlsx-Sheet1-Unnamed_1
Genes (10): CDH1, CDH2, MMP2, NCOR1, PTN, SNAI1, SNAI2, VIM, ZEB1, ZEB2

Column: 41598_2024_57910_MOESM7_ESM.xlsx-Sheet1-Unnamed_2
Genes (9): CCL3, CLEC11A, CSF2, CXCL8, FGF2, IFNG, IL10, IL1RN, TNF

Column: 41598_2024_57910_MOESM7_ESM.xlsx-Sheet1-Unnamed_3
Genes (151): ACTL6A, AIMP2, ARHGEF3, AXIN2, BBC3, BHLHE40, BLTP1, CBX1, CCT5, CCT8, CENPN, CFB, CHEK1, CKLF, CLC, CLCN6, CMC2, CORO1C, CPAP, CST3, CTSF, DCK, DPP7, DYNLT1, EIF2AK1, EIF4EBP1, EIF4G1, ELOC, EMC1, EMP2, ENO1, ERRFI1, EXOSC8, F10, F3, FABP5, FADS1, FADS2, FARSB, FCGRT, FDPS, FLNC, FYCO1, GATM, GGH, GNG11, H2AZ1, HAS2, HMGCS1, HNRNPA2B1, HNRNPAB, IDI1, IFITM1, IGBP1, IL1R1, IL6ST, INSIG1, ISCU, ITGA6, LDB1, LMNB2, LPIN1, LSM3, LUM, MAN1A1, MAPK8IP2, MAPRE1, MCM3, MCM7, MCTS1, MFGE8, MNAT1, MRPL12, MRPL37, MRPS28, MSN, MVD, MXI1, MYBL1, MYBL2, MYL6, NME1, NOP16, NPTN, NUDT1, NUP107, NUP58, NUTF2, NYNRIN, PAICS, PDIA4, PFKP, PFN1, PITPNC1, PKIG, PLAAT4, PLAUR, PLK4, PLOD2, PNN, POLE2, POR, PSMA7, PSMB7, PSMC3, PSMD12, PSMD2, PTMA, PTS, PURB, RANBP1, RBM14, RFC3, RHOC, RNASE4, RNASEH2A, RNF138, RPLP2, RPP40, SCD, SDC1, SELENBP1, SESN1, SLC16A1, SLC25A5, SLC40A1, SLPI, SMS, SNRPA, SNRPA1, SNRPB, SNRPC, SNRPE, SQLE, SRM, SRSF2, SSR3, STK17A, TFPI2, TIMP2, TNFRSF12A, TRA2B, TUBG1, UAP1, VASH1, VDAC1, VTA1, WDHD1, ZKSCAN1, ZNF106, ZNF219
